Paper: PMC4378009
Source: Rummagene, which extracts columns of genes from supplementary tables. Genes are given as human symbols even where the study used another organism, and not in the table's order.

Column: 12864_2014_6876_MOESM1_ESM.docx-0-Key_causal_gene_s; 12864_2014_6876_MOESM1_ESM.docx-3-Reported_CHD-causing_genes
Caption: into five categories based on the ACMG guideline [24] (for details see Additional file **1**)  Additional file 1: Supplementary data. (DOCX 4 MB)
Genes (9): CRELD1 CRIPTO GATA4 IRX4 LEFTY2 NKX2-6 NOTCH1 TAB2 TBX1
